Gene lists read by software from the paper's tables and supplementary files (Rummagene). Names were converted to human gene symbols, whatever the organism studied; row order is not kept.

Genes (24): ABL1, AFF1, BTG1, CDK6, CDKN2B, CSF2RA, DDX6, DUX4, EPOR, ETV6, IGH, IL3RA, KMT2A, LMO2, MEF2D, MLLT10, NTRK3, NUP214, PAX5, PDGFRB, RB1, STIL, TCF3, TRB
Column: Table_2.xlsx-Blad1-Supplementary_table_2
Caption: Manta (27). Filtering was performed using a list of recurrent aberrations in ALL ( **Supplementary Table 2**)  Click here for additional data file

Genes (22): ABL2, BCL2, BCR, CDKN2A, CRLF2, DEK, EBF1, ERG, HLF, IKZF1, JAK2, LMO1, MECOM, MLLT3, MYC, NUTM1, PDGFRA, RANBP2, RUNX1, TAL1, TRA, TRD
Column: Table_2.xlsx-Blad1-Unnamed_1
Caption: Manta (27). Filtering was performed using a list of recurrent aberrations in ALL ( **Supplementary Table 2**)  Click here for additional data file

Paper: PMC9296121
